Paper: PMC4632014
Source: Rummagene, which extracts columns of genes from supplementary tables. Genes are given as human symbols even where the study used another organism, and not in the table's order.

Column: srep16132-s5.xls-Sheet1-Unnamed_3
Caption: Supplementary Table S5
Genes (104): SCD UBL3 ACSL1 ARL6IP5 ZEB1 UFM1 CAV2 ITGA11 MGP PNRC2 LRRFIP2 SEC63 HSD17B7 CALCOCO2 MUSTN1 ATP6V1C1 C1S ZNF277 YME1L1 MATR3 GART RNF7 STK39 ABCD3 UTRN SEMA6D EGR1 SMPDL3A TEX2 RAP1B SPECC1L MMP17 RBP5 RASSF3 CLINT1 AKT1 MGLL SFRP2 DPYSL3 VPS35 DDRGK1 LAMA2 MPC1 RFTN1 NAA15 SLCO2A1 WAC TMOD3 PTP4A1 PACSIN2 PECR BNIP3L EFEMP1 MCFD2 FADS2 SMOC1 CYB5A CCNG2 HERC4 UCHL5 RAB5A SNTB1 VCAM1 PRELID3B SERPINE2 CCNG1 CMPK1 SEC23A HIBADH TGM4 SUCLA2 CCN2 CUL3 DPT IFITM5 MOB4 INF2 B3GLCT JDP2 CTBP1 EMC2 KIF5B USP25 FGL2 ACTR3 HSPA4L USP18 RGS1 ABHD3 TBC1D4 SNRK SBNO1 SORBS2 IPO7 RAB3B CHAD GREM1 FNDC1 GTF2H4 ADGRL4 ANO5 PALLD DUSP10 ATP6AP1

Column: srep16132-s5.xls-Sheet1-Unnamed_14
Caption: Supplementary Table S5
Genes (103): CMPK1 IPO7 LAMA2 ATP6AP1 HSD17B7 STK39 PTP4A1 DPT MCFD2 VPS35 UFM1 PECR RAB3B RNF7 CCN2 USP18 INF2 CLINT1 MOB4 SEC23A JDP2 ACSL1 SNTB1 CCNG1 UTRN C1S SLCO2A1 HERC4 LRRFIP2 TGM4 ATP6V1C1 ZNF277 GTF2H4 B3GLCT PRELID3B HSPA4L ADGRL4 USP25 MGLL MUSTN1 CCNG2 TBC1D4 CUL3 MGP RBP5 PACSIN2 ABCD3 DPYSL3 ANO5 SERPINE2 DUSP10 GART CYB5A WAC SMOC1 RAB5A PNRC2 EMC2 MMP17 TMOD3 CHAD GREM1 FGL2 CTBP1 SBNO1 SFRP2 EFEMP1 SEMA6D SCD SPECC1L RASSF3 NAA15 FNDC1 ZEB1 VCAM1 MATR3 CAV2 TEX2 PALLD BNIP3L DDRGK1 FADS2 MPC1 EGR1 CALCOCO2 IFITM5 SUCLA2 HIBADH SORBS2 SNRK UCHL5 RAP1B KIF5B ABHD3 RGS1 UBL3 ACTR3 AKT1 RFTN1 ITGA11 ARL6IP5 SEC63 YME1L1

Column: srep16132.nxml--Gene_Abbreviation
Caption: Changes in the relative abundance of 11 intersection genes (**Table 3**)  Intersection genes involved in lipid metabolism pathwaysSCDCAV2PECRFADS2ABCD3AKT1RAP1BITGA11LAMA2CHADACSL1
Genes (11): ITGA11 CHAD ACSL1 AKT1 CAV2 RAP1B ABCD3 LAMA2 SCD PECR FADS2

Column: srep16132-s4.xls-Sheet1-Table_S4_Differential_expression_genes_between_HAbF_and_LAbF_group
Caption: Supplementary Table S4
Genes (274): COMP CAV1 HAPLN3 PRKAR2B DIAPH1 TXNDC9 SPART SFRP2 GOLT1B YAP1 BNIP3L STK39 ZNF326 ZBTB16 DOCK4 COL28A1 XPOT SRPX CHAC1 HNRNPA3 CHSY1 ASAH1 IGF2R DUSP10 EFEMP1 PI16 INTS13 SERPINE2 PRELID3B CDON CDH13 HIBADH PRRX1 FGL2 UQCRB APOA5 CAV2 CIDEA RASSF3 ACTA1 MMP17 PACSIN2 GPR37L1 SCARA5 TTC8 RPL3L DPYSL3 FEZ1 TPPP ZNF277 ITGA11 ELN USP18 PECR ENTPD1 BICD2 CYB5A ACAN HSD17B7 HERC4 ROCK2 EMILIN2 USP25 APOA1 CTBP1 MCUR1 SEMA6D CAPN2 NFATC1 TBC1D4 CCNG2 GALNT5 DDRGK1 ATP6AP1 PRKACB IGSF21 EXOC6 UFM1 RAB3B LRP12 NAA15 COPS2 SUCLA2 FAM20C RAB5A CTHRC1 FSTL3 FSTL1 PTPN18 RPF2 SOCS3 PALLD RAP1B SCP2 TNNI2 MSMB SORBS2 SWAP70 FILIP1 WNT2 CYP21A2 WDR76 MSC RGS1 C1R LRRFIP2 DPT GLT8D2 CD34 MTPN SOD3 GREM1 EGR1 ACTR3 ARFIP1 PPP3CB GPC3 CCNG1 SPECC1L UCHL5 TNXB ZEB2 NEXN CALCOCO2 IFI27L2 SH3BGRL TMOD3 ECHS1 MT3 SRP54 BARX2 CDC26 LAMA2 PCOLCE2 GART FADS2 SMOC1 ISLR HSPA4L MRPS6 PPP1CB ABCD3 CDC42EP3 DHRS13 MGP RPS27L VCAM1 FNDC1 CYP11A1 ALDH6A1 CNTN1 FUCA1 DYNLT3 PLTP ARL6IP5 RPS29 TPST1 SCD NEGR1 SEC63 KPNA4 IFITM5 RFTN1 RPS11 SLCO2A1 UTRN SNTB1 LRPAP1 TRIB2 MAPK1 MSRB3 PHGDH ITPRID2 ABHD3 SEC23A PMP22 ANO5 NOG F13A1 LGALS8 HOXB5 TJP1 B3GLCT UBL3 MUSTN1 MTFP1 MRPS2 ESYT2 ERG EEF1A2 WNT5A MCFD2 INF2 MYL1 HSPH1 FXYD6 GPD1 VPS35 AKT1 RNF7 HNRNPH3 CCN2 HACD1 JDP2 YWHAE MYOZ1 GTF2H4 TGM4 RNF128 C1S CUL3 RBP5 TMEM35B ADGRL4 MPC1 WNT16 PTP4A1 NAP1L1 COL20A1 EMC2 PNRC2 ANP32E ATP6V1C1 CNTNAP1 CALML4 RTN4RL2 RWDD4 ADRB1 IPO7 PTGES FOSL2 OSR2 CAB39 CREM TNNT3 LAPTM4B FAM20A PDCD10 TEX2 ROCK1 MATR3 HIF1A CMPK1 ZEB1 LSAMP TAB3 UACA ATP5IF1 ACSL1 SNRK YME1L1 EPAS1 ARFGAP3 KIF5B CHAD NPPB PLEKHA1 COBL CLINT1 FAM89A CORO2B RAB21 STAU1 WAC MGLL C4BPA SULT1B1 AKR1D1 KLF6 MFAP5 SBNO1 MOB4 PAQR7 CMPK2
